Paper: PMC8737406
Source: Rummagene, which extracts columns of genes from supplementary tables. Genes are given as human symbols even where the study used another organism, and not in the table's order.

Column: main.nxml--Target_gene
Caption: Administration (FDA), such as Kynamro, Imlygic, Spinraza, Exondys51, Yescarta, Kymriah, Zolgensma, and so on (**Table 1**)  Gene therapy drugs approved by the FDA and in clinical trialsTTRRPE65SMN2ALAS1DystroglycanCD19apo B-100CTGFTGF-β, Cox-2TRPV1
Genes (7): ALAS1 TTR CD19 CCN2 SMN2 TRPV1 RPE65
